Paper: PMC6125299
Source: Rummagene, which extracts columns of genes from supplementary tables. Genes are given as human symbols even where the study used another organism, and not in the table's order.

Column: Data_Sheet_1.docx-0-TRAF1_2_3_5
Caption: Tumor necrosis factor (TNF) receptor–associated factor (TRAF) proteins, which include seven family members (from TRAF**1**)  Click here for additional data file
Genes (14): CD27 CD40 EDAR PDLIM7 RELT TANK TNFRSF11A TNFRSF14 TNFRSF17 TNFRSF18 TNFRSF19 TNFRSF1B TNFRSF4 TNFRSF8

Column: Data_Sheet_1.docx-0-TRAF6
Caption: Tumor necrosis factor (TNF) receptor–associated factor (TRAF) proteins, which include seven family members (from TRAF**1**)  Click here for additional data file
Genes (10): CD40 EDA2R EDAR IRAK1 TNFRSF11A TNFRSF13B TNFRSF13C TNFRSF17 TNFRSF19 TNFRSF4

Column: Data_Sheet_1.docx-1-TRAF_family
Caption: Tumor necrosis factor (TNF) receptor–associated factor (TRAF) proteins, which include seven family members (from TRAF**1**)  Click here for additional data file
Genes (5): TRAF2 TRAF3 TRAF4 TRAF5 TRAF6
